Paper: PMC11610181
Gene lists read by software from the paper's tables and supplementary files (Rummagene). Names were converted to human gene symbols, whatever the organism studied; row order is not kept.

Column: v1.xml-Table-Proteina
Genes (26): FLRT2 OMG CNTN3 EPHA1 LTBP4 TIMP2 RET CNTN1 PTPRS TNC NTRK3 POSTN NOTCH3 NRP2 NOTCH1 NEFL ROBO2 CTHRC1 DLL4 EFNA4 NTRK2 CNTN4 BOC EGFR CNTN5 BSG
